Paper: PMC12266945
Gene lists read by software from the paper's tables and supplementary files (Rummagene). Names were converted to human gene symbols, whatever the organism studied; row order is not kept.

Column: NIHMS2092694-supplement-2.xlsx-top_candidates-human_symbol
Genes (37): ABCB1, ABCD3, ATG9A, ATP1A1, ATP2A2, CAND1, CCT3, CKAP4, CLPTM1, DYNC1H1, GPD2, HMOX2, HNRNPU, IMMT, MAPK3, MTHFD1, PABPC1, PCSK1, PFN1, PHB2, PRKDC, RAB3D, RPN1, RPS11, RPS3, RTN3, SCAMP1, SEC22B, SLC3A2, STT3A, STT3B, TMEM245, TMX1, VDAC1, VDAC2, VDAC3, WFS1

Column: NIHMS2092694-supplement-2.xlsx-min6_endoc_merged-human_symbol
Genes (80): ABCB1, ABCD3, ACLY, ASPH, ATG9A, ATP1A1, ATP2A2, ATP2A3, CAND1, CCT3, CCT4, CFL1, CKAP4, CLPTM1, DYNC1H1, EEF1A1, EIF4A3, FASN, GAPDH, GPD2, HMOX2, HNRNPA0, HNRNPA2B1, HNRNPK, HNRNPL, HNRNPU, HSP90AA1, HSP90AB1, HSP90B1, HSPA4, HSPA5, HSPA8, IMMT, MAPK3, MTHFD1, PABPC1, PCBP1, PCBP2, PCSK1, PDIA3, PFN1, PHB2, PKM, PRDX2, PRKDC, RAB3D, RAN, RPL3, RPL34, RPN1, RPS11, RPS14, RPS3, RPS4X, RPS6, RTN3, SCAMP1, SEC22B, SFPQ, SFXN1, SLC25A3, SLC25A5, SLC3A2, SND1, SPCS2, STT3A, STT3B, TALDO1, TMEM245, TMX1, TPI1, TUBB, TUFM, UBC, VDAC1, VDAC2, VDAC3, WFS1, YWHAG, YWHAZ

Column: NIHMS2092694-supplement-2.xlsx-endoc-human_symbol
Genes (131): ABCB1, ABCD3, ACLY, ACTG1, AFDN, AGPAT2, ALB, APMAP, ARMCX3, ASPH, ATG9A, ATP1A1, ATP2A2, ATP2A3, ATP5F1A, ATP9A, BAX, CAND1, CASK, CCT3, CCT4, CFL1, CKAP4, CLPTM1, COA3, COX20, DHCR7, DSP, DYNC1H1, EEF1A1, EEF1A2, EGFL7, EIF4A3, EPHX1, FASN, FDPS, GAPDH, GNAS, GNG2, GPD2, H1-2, H1-4, HINT3, HMOX2, HNRNPA0, HNRNPA2B1, HNRNPK, HNRNPL, HNRNPU, HSP90AA1, HSP90AB1, HSP90B1, HSPA1B, HSPA4, HSPA5, HSPA8, IDH1, IMMT, KPNA2, LSS, MAPK3, MAT2A, MTHFD1, NONO, PABPC1, PCBP1, PCBP2, PCSK1, PCYOX1, PDIA3, PFN1, PHB2, PKM, PLP2, PRAF2, PRDX2, PRKDC, QDPR, RAB3D, RAB7A, RAN, RPL18, RPL3, RPL34, RPL36AL, RPN1, RPS11, RPS14, RPS3, RPS4X, RPS6, RPS8, RTN3, SCAMP1, SCG3, SEC22B, SFPQ, SFXN1, SLC18A3, SLC25A13, SLC25A3, SLC25A5, SLC33A1, SLC3A2, SND1, SPCS2, STT3A, STT3B, TALDO1, TMED10, TMEM245, TMX1, TPI1, TSPAN31, TUBA1B, TUBA4A, TUBB, TUBB4B, TUFM, UBC, VDAC1, VDAC2, VDAC3, VIL1, VMP1, WASL, WFS1, YIPF3, YWHAG, YWHAQ, YWHAZ

Column: NIHMS2092694-supplement-2.xlsx-endoc_results_unfiltered-human_symbol
Genes (408): ABCB1, ABCB6, ABCD3, ABHD14B, ACACA, ACAT2, ACLY, ACSL1, ACTG1, ACTN4, ADRM1, AFDN, AGPAT2, AHCY, ALB, ALDOA, ANKRD17, AP1B1, APMAP, APOO, APRT, ARF5, ARHGEF7, ARMCX3, ASPH, ATG9A, ATP13A1, ATP1A1, ATP2A2, ATP2A3, ATP5F1A, ATP5F1C, ATP8A1, ATP9A, B4GALT4, BAX, CADPS, CAND1, CANX, CASK, CCT2, CCT3, CCT4, CCT6A, CCT7, CDH2, CFL1, CHCHD3, CHD4, CHGA, CKAP4, CLCC1, CLPTM1, CLTC, COA3, COG1, COPA, COPS5, COX20, COX4I1, CSNK1A1, CTPS1, CUTA, CYB5A, CYP51A1, DDX3X, DENND4C, DHCR7, DHX9, DLD, DNAJC11, DPYSL2, DSP, DSTN, DYNC1H1, DYNC1LI2, ECH1, ECPAS, EEF1A1, EEF1A2, EEF1G, EEF2, EGFL7, EIF3A, EIF4A3, EIF5A2, ELOVL5, EMC4, ENAH, ENO1, EP300, EPHX1, EPRS1, ERP29, FAM8A1, FARSB, FASN, FDPS, FH, FKBP1A, FLG2, FLVCR1, FTH1, FYCO1, GAPDH, GBF1, GCC1, GCN1, GFAP, GIGYF2, GLS, GNAS, GNG2, GNG5, GOLGB1, GOLIM4, GOLM1, GOLPH3, GOPC, GPD2, H1-0, H1-2, H1-4, H2BC15, HACD2, HACD3, HDAC2, HINT3, HM13, HMOX2, HNRNPA0, HNRNPA1L3, HNRNPA2B1, HNRNPD, HNRNPH1, HNRNPK, HNRNPL, HNRNPM, HNRNPR, HNRNPU, HRNR, HSP90AA1, HSP90AB1, HSP90B1, HSPA1B, HSPA4, HSPA5, HSPA8, HSPA9, HSPD1, HUWE1, IAPP, IDH1, IDH2, IGF2BP3, IGF2R, IMMT, IPO9, KDM4A, KHDRBS2, KHSRP, KIF5B, KMT5B, KPNA2, KPNB1, KRT10, KRT14, KRT5, KRT77, KTN1, LAMP1, LBR, LMAN1, LMAN2, LMBR1, LMF2, LMNB1, LNPK, LOC102724023, LRRC47, LSS, MAGEL2, MAN1A1, MAP2K7, MAPK3, MAT2A, MATR3, MDH2, MDK, MED23, MFSD1, MGST2, MRPL15, MRPS18B, MT-CO2, MTAP, MTCH2, MTCL3, MTDH, MTF2, MTHFD1, MYBBP1A, MYL6, MYO1D, MYO5B, NAGK, NDUFB6, NMT1, NNT, NONO, NPM1, NPTX2, NUCLEOLIN, NUMA1, NUP188, P4HB, PABPC1, PAICS, PARP1, PCBP1, PCBP2, PCIF1, PCSK1, PCSK1N, PCYOX1, PDE3B, PDIA3, PDIA6, PDS5A, PDS5B, PDXDC1, PFKFB2, PFKM, PFN1, PGRMC2, PHB2, PIGO, PIK3C2A, PIP4K2C, PKM, PLP2, POLR1C, PON3, PPAN-P2RY11, PPIB, PPWD1, PRAF2, PRDX2, PRKDC, PRP4K, PRPF6, PTBP1, QDPR, RAB1A, RAB1B, RAB2A, RAB35, RAB3D, RAB5C, RAB7A, RACK1, RAN, RBM22, RBX1, RDH11, RETREG3, RNASEH2B, RNF139, RPL10L, RPL11, RPL13, RPL14, RPL15, RPL18, RPL18A, RPL19, RPL22, RPL29, RPL3, RPL34, RPL36AL, RPL4, RPL6, RPL7, RPL7A, RPL8, RPN1, RPS11, RPS14, RPS2, RPS28, RPS3, RPS3A, RPS4X, RPS6, RPS6KA3, RPS8, RPS9, RTN3, SACM1L, SARM1, SCAMP1, SCAMP3, SCARB2, SCG2, SCG3, SCRIB, SEC16A, SEC22B, SEC24C, SERBP1, SERPINB1, SF3A2, SF3B4, SFPQ, SFXN1, SGPL1, SHMT2, SIPA1L1, SLC18A3, SLC25A11, SLC25A13, SLC25A22, SLC25A24, SLC25A3, SLC25A5, SLC25A53, SLC25A6, SLC33A1, SLC36A4, SLC37A4, SLC39A7, SLC3A2, SMARCA4, SMC2, SMCHD1, SND1, SPCS2, SPTAN1, SPTBN1, SQLE, SRP19, SRP68, SSTR2, STT3A, STT3B, STX7, SV2A, SYNJ2BP-COX16, TALDO1, TBC1D5, TGOLN2, THOC2, THUMPD1, TLN1, TMED10, TMEM109, TMEM245, TMEM43, TMX1, TNPO1, TPI1, TRAF2, TSPAN2, TSPAN3, TSPAN31, TSPAN7, TUBA1B, TUBA4A, TUBB, TUBB4B, TUFM, UBA1, UBA6, UBC, UBE2K, UBIAD1, UBXN4, USO1, VAMP8, VAPA, VARS1, VARS2, VASP, VAT1, VDAC1, VDAC2, VDAC3, VIL1, VMP1, VPS13C, VPS16, VPS4B, VPS51, VPS53, VWA5B2, WASHC4, WASL, WFS1, XKR7, XPO1, XYLT1, YIPF3, YWHAG, YWHAQ, YWHAZ, ZCCHC3, ZNF326

Column: NIHMS2092694-supplement-2.xlsx-endoc_results_unfiltered-alternate_names
Genes (205): ABCD3, ABHD14B, ACLY, ACSL1, ACTG1, ACTN4, AFDN, AGPAT2, ALB, ALDOA, ANKRD17, APRT, ARF5, ARHGEF7, ATP1A1, ATP2A3, B4GALT4, CADPS, CANX, CASK, CDH2, CHCHD3, CHD4, CHGA, CKAP4, CLCC1, CLPTM1, COA3, COPA, CSNK1A1, DDX3X, DHCR7, DLD, DNAJC11, DPYSL2, DSP, DSTN, DYNC1H1, ECH1, EEF1A2, EIF4A3, EIF5A2, EMC4, EP300, ERP29, FASN, FH, FKBP1A, FTH1, GATD3, GBF1, GCC1, GFAP, GIGYF2, GNAS, GNG2, GOLGB1, GOLIM4, GOLPH3, GOPC, GPD2, HACD3, HDAC2, HINT3, HM13, HMOX2, HNRNPD, HNRNPH1, HNRNPU, HSP90B1, HSPA1B, HSPA5, HSPD1, IAPP, IDH2, IMMT, KHDRBS2, KPNA2, KRT10, KRT14, KRT5, LAMP1, LBR, MAN1A1, MAPK3, MATR3, MDH2, MDK, MED23, MFSD1, MRPS18B, MTAP, MTCL3, MTDH, MTHFD1, MYBBP1A, MYL6, MYO1D, NAGK, NDUFB6, NMT1, NNT, NONO, NPM1, NPTX2, NUCLEOLIN, P4HB, PABPC1, PAICS, PCBP1, PCBP2, PCSK1N, PDE3B, PFKFB2, PFKM, PFN1, PIK3C2A, PIP4K2C, POLR1C, PON3, PPIB, PRAF2, RAB1B, RAB35, RAB7A, RACK1, RETREG3, RNASEH2B, RPL10L, RPL11, RPL14, RPL15, RPL18, RPL18A, RPL22, RPL29, RPL34, RPL36AL, RPL7, RPL8, RPN1, RPS11, RPS14, RPS2, RPS28, RPS6KA3, RPS8, RPS9, SACM1L, SCAMP1, SCARB2, SCRIB, SEC16A, SFXN1, SHMT2, SLC25A11, SLC25A13, SLC25A22, SLC33A1, SLC36A4, SLC3A2, SMARCA4, SPCS2, SPTAN1, SPTBN1, SQLE, SRP19, SRP68, SSTR2, STX7, SYNJ2BP-COX16, TGOLN2, THOC2, THUMPD1, TMEM109, TNPO1, TRAF2, TSPAN2, TSPAN31, TSPAN7, TUBA1B, TUFM, UBC, UBE2K, VAMP8, VAPA, VARS1, VARS2, VASP, VAT1, VDAC2, VDAC3, VMP1, VPS16, VPS4B, VPS53, VWA5B2, WASHC4, WASL, WFS1, XPO1, YIPF3, YWHAG, YWHAQ, YWHAZ
